Paper: PMC3989465
Source: Rummagene, which extracts columns of genes from supplementary tables. Genes are given as human symbols even where the study used another organism, and not in the table's order.

Column: nihms542467.nxml--a_Selected_up-regulated_SCC_invasion_signature_genes
Caption: MMPs were detected as differentially expressed probe-sets along with SCC progression by microarray analysis (**Table 2**)  MMP expression across regions measured by cDNA microarray analysisFCHMMP9MMP11MMP14MMP1MMP2MMP10MMP3MMP7MMP12MMP13MMP17
Genes (20): INHBA MMP12 PLAU MMP7 CXCL10 KRT18 KRT19 PDPN FN1 APOBEC3G SPP1 AIM2 NEFL MMP13 IL7R MMP3 IL24 LAMC2 CXCR4 PTHLH

Column: nihms542467.nxml--Symbol
Genes (11): MMP14 MMP10 MMP11 MMP17 MMP2 MMP3 MMP13 MMP12 MMP9 MMP7 MMP1
